Paper: PMC12505306
Gene lists read by software from the paper's tables and supplementary files (Rummagene). Names were converted to human gene symbols, whatever the organism studied; row order is not kept.

Column: iyaf156.nxml-Table_1-C_elegans_gene
Genes (28): CACNA1H, SLC6A3, CHD8, NRXN3, KDM5B, NRXN2, CACNA1E, CACNA1I, KCNQ3, CHD2, NLGN4Y, NLGN2, SHANK2, NLGN3, GRIN2B, SHANK3, RIMS2, CACNA2D3, NLGN4X, ANK3, CHD4, GRIK5, CACNA1B, CACNA1D, FOXP2, GRIA2, KDM5C, CACNA1C

Column: iyaf156.nxml-Table_1-Human_gene
Genes (22): ANK2, GRIN2A, KMT5B, CACNA1G, PTEN, GRIA1, NRXN1, SLC6A1, SHANK1, CHD1, KCNQ2, SETD5, SYNGAP1, RIMS1, CTNND2, KDM5A, CACNA2D1, ARHGAP5, NLGN1, DSCAM, CACNA1A, FOXP1
